Gene lists read by software from the paper's tables and supplementary files (Rummagene). Names were converted to human gene symbols, whatever the organism studied; row order is not kept.

Genes (7): IL10, CD4, IL6, CD8A, IL4, IL17A, IL2
Column: fimmu-16-1669517.nxml-Table_3-Marker

Paper: PMC12678296
